Paper: PMC11993748 (part 1 of 2)
Gene lists read by software from the paper's tables and supplementary files (Rummagene). Names were converted to human gene symbols, whatever the organism studied; row order is not kept.

Column: 41398_2025_3349_MOESM2_ESM.xlsx-ST3_pos_eqtl-based_mapped_genes-Unnamed_2; 41398_2025_3349_MOESM2_ESM.xlsx-ST3_pos_eqtl-based_mapped_genes-Unnamed_3
Genes (1384): A3GALT2 AACS AARD ABCB10 ABCB8 ABCB9 ABCC10 ABHD1 ABHD11 ABHD14A ABHD14A-ACY1 ABHD14B ABHD16A ACMSD ACOT13 ACSBG1 ACTA1 ACTL9 ACTR2 ACTR3C ACTR6 ACTR8 ACY1 ADAMTS10 ADAMTS13 ADAMTSL2 ADCY5 ADPRM AFMID AFTPH AGAP3 AGBL5 AGER AGPAT1 AGTR1 AIF1 AK2 AKAP1 AKAP3 AKIRIN1 AKTIP ALAS1 ALDH1A2 ALDH5A1 ALDOA ALPL AMIGO3 AMN AMT AMZ2 ANGPTL4 ANK1 ANKFY1 ANKK1 ANKRD9 ANKS1B ANKUB1 ANTKMT AOAH AOC1 AP3B1 AP5B1 APEH APH1B APOBEC2 APOC1 APOC2 APOC4 APOE APOM AQP9 ARHGDIG ARHGEF18 ARHGEF7 ARIH2 ARL10 ARL2 ARL6IP4 ARMH2 ARPC4 ARPC4-TTLL3 ARSB ARSG ASB10 ASIC3 ASPDH ASPHD1 ATF2 ATF6B ATG2A ATG9B ATP2A3 ATP5MC3 ATP6V0A2 ATP6V1G2 ATRAID ATRIP AXIN1 B3GALT4 BABAM2 BAG6 BAK1 BANF1 BANK1 BAP1 BATF2 BAZ1B BAZ2B BBS1 BCAM BCAT1 BCKDK BCL11A BCL3 BCL7B BCL7C BDH2 BHMT BHMT2 BICDL1 BICRAL BIRC5 BLOC1S3 BLOC1S4 BLTP3B BMP6 BMP8A BOLA2 BOLA2B BPTF BRI3BP BRMS1 BRPF1 BSN BTNL2 BUD23 BYSL C11orf68 C11orf86 C16orf54 C17orf58 C19orf81 C2 C22orf39 C3orf62 C4A C4B C4orf50 C6orf132 C6orf15 C6orf47 C6orf62 CA12 CACFD1 CACNA1C CACNA1D CACNA2D1 CACNA2D4 CAD CAGE1 CALN1 CAMK1 CAMKK1 CAMKV CAMP CAMSAP3 CAPN1 CAPN15 CARS1 CASTOR2 CATSPER1 CATSPERH CAV3 CBLC CCDC121 CCDC182 CCDC191 CCDC51 CCDC60 CCDC68 CCDC7 CCDC71 CCDC78 CCDC85B CCDC86 CCDC87 CCDC92 CCHCR1 CCL25 CCND2 CCND3 CCNE2 CCNT2 CCS CCSAP CD209 CD248 CD2BP2 CD302 CD320 CD5 CD6 CDC25A CDC42BPB CDC42BPG CDC42EP2 CDC42EP4 CDC45 CDCA5 CDH17 CDHR2 CDHR4 CDIPT CDK18 CDK2AP1 CDK5 CDKN1C CDKN2A CDKN2B CDSN CEACAM16 CEACAM19 CELSR3 CENPA CENPE CEP68 CER1 CERS4 CFAP119 CFAP184 CFB CFL1 CGNL1 CGREF1 CHDH CHN1 CHRNA1 CHTF18 CIAO3 CIB2 CIDEC CIMIP7 CINP CIRSR CISD2 CIT CKM CLASRP CLDN25 CLDN3 CLDN4 CLDN5 CLEC11A CLEC4G CLEC4M CLIC1 CLIP2 CLMB CLPTM1 CLTB CLTCL1 CMIP CMYA5 CNIH2 CNPY3 CNTN2 COG1 COIL COL7A1 COMMD2 CORO1A COX4I1 CP CPA3 CPB1 CPLX2 CPNE9 CPSF4L CPSF7 CRACR2A CRB2 CRIP3 CSGALNACT1 CSMD2 CSNK2B CSPG5 CST6 CTF1 CTNS CTSF CTSW CTXN1 CUEDC1 CUL7 CUL9 CUTA CXCR4 CYB561A3 CYB5D2 CYP21A2 DAG1 DAGLA DALRD3 DAPK2 DARS1 DAXX DBH DCDC2 DCP1A DCP1B DCTPP1 DDAH2 DDB1 DDR1 DDX39B DDX55 DECR2 DENND1A DEPDC4 DGCR2 DGCR6 DHX30 DHX37 DIO3 DIS3L DLK2 DMGDH DMRTA1 DNAH1 DNAH10 DNAH17 DNAH9 DNAJC30 DNAJC5G DNPH1 DOC2A DPF2 DPP3 DPP4 DPY19L4 DPYSL5 DRAP1 DRD1 DRD2 DRD3 DSP DSTYK DUSP7 DXO DYNC1H1 DYNLL2 DYRK4 ECE1 ECT2 EFEMP2 EGFL8 EGLN3 EHBP1L1 EHD1 EHMT2 EIF1AD EIF2B1 EIF2B4 EIF3H EIF4E1B EIF4G3 EIF4H ELAVL1 ELF2 ELK4 ELMO1 ELN EMC10 EMC6 EMC8 EMILIN1 EPC1 EPDR1 ERCC2 ERG ESRP1 ESS2 ETS2 EVI5L EXOC3L2 EXOC3L4 FADS1 FADS2 FADS3 FAF2 FAM163B FAM20A FAM234A FAM89B FAP FASTK FAU FBLL1 FBN3 FBRS FBXL16 FBXL19 FBXL22 FBXW12 FCER2 FEN1 FERRY3 FGF23 FGF6 FIBP FIMP1 FKBP4 FKBP6 FKBPL FNDC3B FNDC4 FNDC5 FOSL1 FOSL2 FOXG1 FOXM1 FOXP4 FREM1 FRMD8 FRS3 FSBP FTO FUS FZD9 GAL3ST3 GALNT2 GALNT8 GAP43 GARIN5A GARIN6 GBX1 GCA GCG GCKR GCN1 GCOM1 GDPD3 GEM GEMIN7 GGT6 GHSR GIMAP1 GIMAP2 GIMAP4 GIMAP5 GIMAP6 GIMAP7 GIMAP8 GINS2 GINS4 GJA9 GLT8D1 GLYCTK GMNN GMPPB GNAI2 GNAT1 GNG13 GNL3 GNMT GOLGA7 GPANK1 GPAT4 GPC5 GPC6 GPHA2 GPLD1 GPN1 GPR141 GPR155 GPR62 GPRIN1 GPSM3 GPX1 GRAMD1C GRPEL1 GSC2 GSE1 GTF2H3 GTF2H4 GTF2I GTF2IRD1 GTF2IRD2 GTF2IRD2B GTF3C2 GTPBP2 GUCA1A GUCA1B GYG1 HACD2 HAGHL HASPIN HBA1 HBA2 HBM HBQ1 HBZ HERC1 HEYL HIGD2A HIP1 HIRA HIRIP3 HLA-B HLA-C HLA-DOB HLA-DQA1 HLA-DQA2 HLA-DQB1 HLA-DQB2 HLA-DRA HLA-DRB1 HLTF HMGB4 HNRNPM HOMER1 HPCA HPCAL4 HPS3 HRH2 HSD17B2 HSD3B7 HSP90AA1 HSPA1A HSPA1B HSPA1L HSPB8 HSPBAP1 HTR3A HTR3B HYAL1 HYAL2 HYAL3 IDH3A IFIH1 IFRD2 IFT172 IGSF23 IHO1 IL17RB IL17RC IL17RE IL20RB IL40 IMPDH2 INKA1 INO80E INSR INTS8 IP6K1 IP6K2 IP6K3 IRF8 IRX1 IRX3 ITFG2 ITGAE ITGAL ITGAM ITGAX ITGB1 ITGB6 ITIH1 ITIH3 ITIH4 ITPR3 IZUMO2 JAGN1 JAKMIP1 JMJD8 JMY JOSD2 KANK3 KAT5 KAT8 KCNA6 KCNC3 KCNH2 KCNH7 KCNJ15 KCNJ6 KCNK3 KCNK7 KCNQ1 KCTD13 KHK KIAA0232 KIAA0319 KIAA1191 KIF22 KIFC1 KIRREL3 KLC2 KLC3 KLC4 KLF14 KLHDC3 KLHDC8A KLHDC8B KMT5A KPNA2 KRTCAP3 LACTB LAMB2 LAT2 LCT LCTL LEMD1 LEMD2 LHFPL2 LHFPL4 LHX2 LIMK1 LINGO1 LIPC LMF1 LRFN4 LRRC10B LRRC4B LRRC61 LRRC73 LRRC8E LRTM2 LSAMP LSM2 LSMEM2 LST1 LTA LTB LTBP3 LUC7L LY6G5B LY6G5C LY6G6C LY6G6D LY6G6F LY75 LY75-CD302 MACF1 MAD2L1BP MAF MAJIN MAML3 MAN2B2 MANBA MAP2K1 MAP2K7 MAP3K11 MAP3K19 MAP4 MAPK3 MAPRE3 MARCHF2 MARK4 MAZ MBD3L1 MCCD1 MCEMP1 MCM6 MCOLN1 MCRIP2 MDFI MEA1 MED20 MED22 MEGF11 METRN METTL26 METTL27 MGARP MGAT5 MGST2 MICA MICB MKLN1 MLLT3 MLN MLXIPL MOK MON1A MPG MPHOSPH6 MPHOSPH9 MPIG6B MPV17 MRFAP1 MRFAP1L1 MRGPRE MRGPRG MRPL11 MRPL2 MRPL28 MRPL33 MRPL40 MRPL49 MRPS10 MRPS18A MRPS23 MRS2 MS4A10 MS4A15 MSH5 MSI2 MSL2 MSLN MST1 MST1R MTAP MTMR14 MTNAP1 MTRFR MTSS1 MUC16 MUC21 MUC22 MUCL3 MUS81 MUSTN1 MVP MYBBP1A MYBPC2 MYCBP MYH14 MYL11 MYLK MYMK MYO1F MYRF MYZAP NAA15 NAALADL1 NAP1L4 NAPSA NBPF3 NCAM1 NCBP3 NCEH1 NCF1 NCK1 NCKIPSD NCOR2 NCR2 NCR3 NDUFA7 NDUFA9 NDUFAF3 NDUFAF6 NDUFB9 NDUFC1 NDUFS5 NECTIN2 NEGR1 NEK4 NEK6 NELFE NEU1 NFIB NFKB1 NFKBIL1 NFYA NHLRC4 NHSL3 NICN1 NISCH NKPD1 NKX6-3 NLGN1 NME4 NME6 NME8 NOCT NOL11 NOP16 NOS3 NOTCH4 NPAS3 NPAS4 NPIPB11 NPRL2 NPRL3 NR1H2 NR1H4 NRBP1 NRIP1 NRIP2 NRP1 NRSN1 NSMCE2 NSUN5 NT5C1A NT5DC2 NUAK2 NUCKS1 NUP133 OARD1 OBP2B OGFOD2 OGG1 OLA1 OR2Z1 OR4D1 ORAI3 OSBPL5 OST4 OVOL1 OXTR P2RX1 P2RX5 P4HTM PABPC4 PACRG PACS1 PAGR1 PANK3 PARD3 PARP11 PARP14 PARP15 PARP3 PBRM1 PBX2 PC PCBP4 PCCB PCLO PCNX3 PCP2 PDIA2 PDIA5 PELI3 PET100 PEX11G PEX26 PEX39 PEX6 PFDN6 PFKFB4 PFN2 PGA3 PGA4 PGA5 PGAP6 PGC PGS1 PHC2 PHF1 PHF7 PHKG2 PHLDA2 PIGQ PIRT PITPNC1 PITPNM2 PLA2R1 PLB1 PLCB1 PLCB4 PLCG2 PLEKHF2 PLXNA4 PLXNB1 PM20D1 PNPLA6 POC1A PODXL POLA2 POLD1 POLH POLR1C POLR2M POLR3K POM121 POM121C POU3F1 POU5F1 PPIE PPIF PPM1G PPM1M PPP1R13L PPP1R37 PPP2R2C PPP2R3A PPP2R5B PPP2R5C PPP2R5D PPP4C PPT2 PRAM1 PREB PRICKLE4 PRKAB1 PRKAR1A PRKAR2A PRKCD PRKD1 PRODH PRPF19 PRPH2 PRR14 PRR30 PRR35 PRRC2A PRRT1 PRRT2 PRSS36 PRSS53 PRSS8 PSD3 PSMB7 PSMB8 PSMB9 PSMD14 PSORS1C1 PSORS1C2 PTCRA PTGDR2 PTGER3 PTK7 PTPRT PVR PYCARD PYDC1 QKI QPRT QRICH1 QTRT2 R3HDM1 RAB11B RAB11FIP3 RAB1A RAB1B RAB27B RAB29 RAB33B RAB35 RAB3GAP1 RAB3IL1 RAB40C RAB4A RAB8B RAD18 RAD21 RAD51AP1 RAD54B RAP1GAP RARRES2 RARS1 RASSF1 RBBP4 RBBP5 RBKS RBL2 RBM14 RBM14-RBM4 RBM4 RBM4B RBM5 RBM6 RBMS1 RCC1L RCE1 RCOR1 RELA RELB REPIN1 RETN REXO4 RFC2 RFLNA RFT1 RGL2 RGS11 RHBDF1 RHBDL1 RHBDL2 RHNO1 RHOA RHOT2 RILPL1 RILPL2 RIN1 RIOK1 RIPOR2 RNASEH2C RNF123 RNF13 RNF139 RNF19B RNF40 RNF44 RNF5 RPGRIP1L RPL29 RPL4 RPL7A RPL7L1 RPS18 RPS27L RPS28 RPUSD1 RPUSD3 RRAGC RRP36 RRP9 RSPH9 S100P S100PBP SAC3D1 SAMSN1 SAPCD1 SARDH SART1 SAXO4 SAXO5 SBNO1 SCAMP1 SCARB1 SCO1 SCPEP1 SCRN3 SCYL1 SCYL2 SDHAF2 SDK2 SDR42E1 SEC22A SELENOK SEMA3F SEMA3G SEMA5B SEPHS2 SEPTIN1 SERTAD2 SETBP1 SETD1A SETD5 SETD7 SEZ6L2 SF3B2 SFMBT1 SFRP1 SFRP4 SFTA2 SFXN1 SH2D4A SH2D7 SHANK1 SHISA5 SHISA6 SHPK SIGLEC11 SIMC1 SIPA1 SKIC2 SLC14A2 SLC15A3 SLC16A6 SLC17A8 SLC1A4 SLC22A7 SLC24A2 SLC25A1 SLC25A20 SLC25A45 SLC26A6 SLC26A9 SLC29A2 SLC2A6 SLC30A3 SLC30A8 SLC35F6 SLC35G2 SLC39A11 SLC39A8 SLC41A1 SLC44A4 SLC45A3 SLC49A4 SLC4A10 SLC4A1AP SLC4A2 SLC5A6 SLC60A1 SLC67A1 SLC9B1 SLC9B2 SLIT3 SLX1A SLX1B SMAD3 SMAD6 SMARCC1 SNAPC2 SNAPC5 SNCB SNRNP25 SNRNP35 SNRNP48 SNX15 SNX17 SNX32 SOCS3 SOX5 SOX8 SP9 SPATA16 SPATA31H1 SPCS1 SPDYC SPIB SPINK8 SPN SPNS2 SPNS3 SPRED2 SPTBN2 SQLE SRCAP SRF SRGAP3 SRRM4 SRSF1 SSTR2 SSUH2 ST3GAL4 STAB1 STAG1 STIMATE STIMATE-MUSTN1 STKLD1 STUB1 STX1A STX1B STX4 STXBP2 SULT1A3 SULT1A4 SUPT7L SURF1 SURF2 SURF4 SURF6 SYNC SYNGAP1 SYNGR2 SYT12 SYT3 SYT7 SYVN1 TADA2B TADA3 TAF5L TAF8 TANK TAOK2 TAP1 TAP2 TAPBP TATDN1 TAX1BP3 TBC1D10B TBC1D14 TBC1D2B TBCC TBL2 TBR1 TBX6 TCF19 TCF23 TCF4 TCTA TCTN2 TDP2 TEAD4 TECPR2 TENM2 TENT2 TEX29 TFEB TGFBR3L THOC3 THUMPD3 TIGAR TIGD3 TIGIT TIMM44 TIPIN TJAP1 TK1 TKFC TKT TLCD3B TLR9 TM4SF1 TM4SF18 TM4SF4 TM7SF2 TMA7 TMC6 TMC8 TMCC2 TMED2 TMEM109 TMEM132A TMEM132B TMEM138 TMEM151A TMEM163 TMEM176A TMEM176B TMEM214 TMEM216 TMEM219 TMEM220 TMEM233 TMEM235 TMEM258 TMEM270 TMEM54 TMEM81 TMEM89 TMPRSS5 TMUB1 TMX4 TNF TNFAIP2 TNFSF10 TNNC1 TNRC6C TNXB TOMM40 TOMM6 TOP6BL TP53INP1 TPM1 TRAF3 TRAIP TRAPPC5 TRAPPC6A TREM1 TREM2 TREML1 TREML2 TREML4 TRERF1 TREX1 TRIB1 TRIM25 TRIM50 TRIM54 TRIM62 TRIM72 TRIM73 TRIM74 TRPS1 TRPV1 TRPV3 TSBP1 TSLIG1 TSPAN17 TSPO2 TSSK2 TTBK1 TTC12 TTLL3 TUBA8 TULP3 TUSC2 TWF2 TYW1B TYW2 UBA7 UBC UBE2D3 UBE2G1 UBR2 UBXN4 UCN UCN2 UFD1 UNC5CL UQCC2 UQCC5 UQCRC1 URB2 USP18 USP19 USP28 USP3 USP4 USP49 UTP11 UTP23 VARS1 VARS2 VAV2 VCF1 VEGFA VEZF1 VIRMA VKORC1 VPS37C VPS37D VPS51 VPS52 VRK3 VWA7 VWCE WASHC5 WDR20 WDR24 WDR46 WDR6 WDR82 WDR90 WFIKKN1 WFS1 WHR1 WIPF1 WIPI1 WWC1 WWOX WWTR1 XAB2 XPO5 YARS1 YIF1A YIPF3 YPEL3 ZBTB12 ZBTB20 ZBTB22 ZBTB8A ZBTB9 ZCCHC24 ZDHHC21 ZDHHC23 ZDHHC24 ZFPL1 ZG16 ZMIZ1 ZMYND10 ZNF195 ZNF296 ZNF318 ZNF358 ZNF362 ZNF414 ZNF473 ZNF48 ZNF512 ZNF513 ZNF558 ZNF572 ZNF589 ZNF629 ZNF646 ZNF664 ZNF668 ZNF688 ZNF689 ZNF747 ZNF764 ZNF768 ZNF771 ZNF775 ZNF785 ZNF80 ZNF839 ZNHIT2 ZNRD2 ZP1 ZRANB2 ZRANB3 ZSCAN20 ZW10 ZWILCH ZZEF1

Column: 41398_2025_3349_MOESM2_ESM.xlsx-ST3_pos_eqtl-based_mapped_genes-Unnamed_6; 41398_2025_3349_MOESM2_ESM.xlsx-ST3_pos_eqtl-based_mapped_genes-Unnamed_7
Genes (1230): A3GALT2 AACS AARD ABCA5 ABCB10 ABCB8 ABCB9 ABCC10 ABCF1 ABHD1 ABHD11 ABHD14A ABHD16A ABO ACSBG1 ACTA1 ACTR2 ACTR3C ACTR8 ACY1 ADAMTS10 ADAMTS13 ADAMTSL2 ADPRM AFMID AGAP3 AGER AGPAT1 AGTR1 AIP AK2 AKAP1 AKAP3 AKIRIN1 AKTIP ALDH1A2 ALDH5A1 ALDOA ALPL AMN AMT AMZ2 ANGPTL4 ANK1 ANKFY1 ANKK1 ANKRD13C ANKRD9 ANKS1B ANLN ANTKMT AOAH AP2A1 AP5B1 APAF1 APEH APH1B APOBEC2 APOC1 APOC2 APOC4 APOE APOM ARHGDIG ARHGEF18 ARHGEF7 ARIH2 ARL10 ARL2 ARPC4 ARRB2 ARSB ARSG ASCL2 ASIC3 ASPA ASPDH ASPHD1 ATAT1 ATF2 ATF6B ATG9B ATP2A3 ATP5F1A ATP5MC3 ATP5MJ ATP6V0A2 ATP6V1A ATP6V1B2 ATP6V1G2 ATRAID ATRIP AXIN1 AZIN2 BAD BAG6 BAK1 BANF1 BANK1 BAP1 BAZ1B BAZ2B BBS1 BCAM BCAT1 BCL11A BCL7B BCL7C BCO1 BDH2 BEST1 BHMT BHMT2 BICDL1 BICRAL BIRC5 BLACAT1 BLOC1S3 BMP6 BMP8A BMP8B BOLA2 BOLA2B BPTF BRD2 BRD3OS BRI3BP BRK1 BRMS1 BRPF1 BRWD1 BSN BTNL2 BUD23 BYSL C11orf68 C11orf71 C11orf98 C1QTNF8 C1orf122 C2 C22orf39 C3orf62 C4A C4B C4orf50 C6orf132 C6orf62 CA12 CACFD1 CACNA1C CACNA1D CACNG1 CACNG4 CAD CALN1 CAMK1 CAMKK1 CAMKV CANT1 CAPN1 CAPN15 CARMIL1 CARS1 CASTOR2 CAV3 CCDC12 CCDC121 CCDC14 CCDC188 CCDC191 CCDC51 CCDC68 CCDC7 CCDC71 CCDC78 CCDC85B CCDC86 CCDC92B CCHCR1 CCL25 CCND2 CCND3 CCNT2 CCS CD209 CD2BP2 CD302 CD5 CD6 CDC25A CDC42BPB CDC42BPG CDC42EP2 CDC5L CDCA5 CDCA8 CDHR2 CDIPT CDK18 CDK2AP1 CDKN2A CEACAM19 CELSR3 CENPE CER1 CERS4 CFAP119 CFB CGREF1 CHDH CHN1 CHRNA1 CHRNA3 CHTF18 CIAO2A CIAO3 CIB2 CIBAR2 CIDEC CINP CIRSR CISD2 CISH CLASRP CLDN3 CLDN4 CLDND2 CLEC4G CLEC4M CLGN CLIC1 CLIP2 CLMB CLPTM1 CLTB CLTCL1 CMYA5 CNTN2 COG2 COL11A2 COL7A1 COMMD2 CORO1A COTL1 COX4I1 COX6A1 CP CPB1 CPLX2 CPNE9 CPSF7 CRABP1 CRACR2A CRAMP1 CRB2 CREM CRIP3 CRISPLD2 CSGALNACT1 CSMD2 CSNK2B CST6 CTNS CTSD CTSF CTSW CTXN1 CUL7 CUL9 CYB561D2 CYB5D2 CYP21A2 DAG1 DAGLA DALRD3 DAPK2 DARS1 DAXX DBH DBN1 DCAF1 DCDC2 DCP1A DDAH2 DDOST DDR1 DDX39B DDX41 DDX55 DECR2 DGCR2 DGCR6 DGKE DHX37 DIS3L DMGDH DMRTA1 DNAH1 DNAH10 DNAH17 DNAH9 DNAJA4 DNAJC30 DNAJC5G DNPH1 DOC2A DOK3 DPF2 DPP4 DPY19L4 DPYSL5 DRAP1 DRD2 DSP DSTYK DTX3L DXO DYNC1H1 DYNLL2 DYRK4 DZIP1L ECE1 ECT2 EFEMP2 EHD1 EHMT2 EIF1AD EIF2B1 EIF3H EIF4E1B EIF4H EIF5 ELAVL1 ELAVL2 ELF2 ELK4 ELMO1 ELN EMC10 EMC6 EPDR1 EPHB2 EPX ERG ESRP1 ESS2 ETS2 EVC EVI5L EXOC3L2 EXOC3L4 FADS1 FADS3 FAF2 FAM162A FAM163B FAM20A FAM229A FAM234A FASTK FAU FBLL1 FBN3 FBRS FBXL16 FBXL22 FBXW12 FCER2 FIBP FKBP2 FKBP4 FKBP6 FKBPL FLOT1 FLT3LG FNDC3B FNDC5 FOSL1 FOSL2 FOXP4 FREM1 FRMD8 FRS3 FTO FZD8 G2E3 GAL3ST3 GALNT2 GALNT8 GAN GAP43 GARIN5A GDPD3 GEMIN7 GHRL GIMAP1 GIMAP5 GIMAP8 GINS4 GJA9 GLT8D1 GLYCTK GMNN GMPPB GNL3 GNMT GNPTG GOLGA1 GOLGA7 GPAT4 GPC6 GPHA2 GPLD1 GPN1 GPR155 GPR62 GPRIN1 GPSM3 GPX1 GRPEL1 GSE1 GTF2H3 GTF2H4 GTF2I GTF2IRD2 GUCA1A GUCA1B GYG1 H2AC25 H2BC26 HACD2 HAGHL HBA2 HBQ1 HBZ HCLS1 HELZ HGF HIRA HIRIP3 HLA-B HLA-C HLA-DMB HLA-DOA HLA-DOB HLA-DPA1 HLA-DPB1 HLA-DQA1 HLA-DQA2 HLA-DQB1 HLA-DQB2 HLA-DRA HLA-DRB1 HLA-DRB5 HLA-E HLTF HMG20A HMGA1 HOMER1 HOXD3 HPCA HPCAL4 HPS3 HSD3B7 HSP90AA1 HSPA13 HSPA1A HSPA1L HSPB8 HSPBAP1 HTR3B HYAL1 HYAL3 IDH3A IER3 IFIH1 IFNA6 IFRD2 IFT172 IGDCC4 IGF2 IKBIP IKBKB IL17RB IL17RC IL17RE IL20RB IMPDH2 INCENP ING1 INKA1 INO80E INTS8 IP6K1 IP6K2 IQCC IRF8 IRX1 IRX6 ITFG2 ITGAE ITGAL ITGB1 ITGB6 ITIH3 ITIH4 ITPR3 IZUMO2 JAGN1 JAKMIP1 JMJD8 JMY KALRN KANK3 KAT5 KAT8 KCNA5 KCNC3 KCNH2 KCNJ6 KCNK2 KCNK3 KCNK7 KDM2A KHK KIAA0232 KIAA0319 KIAA0513 KIAA1191 KIF1C KIRREL3 KLC3 KLHDC8A KLHDC8B KLK11 KLK14 KLK6 KMT5A KPNA2 KRAS KRTCAP3 LACTB LAMP5 LAT2 LBHD2 LCK LDLRAD2 LEMD1 LEMD2 LHFPL4 LIMK1 LINGO1 LMAN2 LMF1 LPL LRFN2 LRFN4 LRRC10B LRRC4B LRRC61 LRRC73 LRTM2 LST1 LTA LTBP3 LUC7L LY6G5B LY6G5C LY6G6C LY75 LY86 LYPD5 MAD2L1BP MAF MAN2B2 MANBA MANF MAP2K1 MAP2K4 MAP3K11 MAP4 MAPK3 MAPRE3 MARCHF2 MARCHF7 MARK4 MATCAP2 MAZ MCEMP1 MCM6 MCOLN1 MCRIP2 MDFI MDH1 MDH2 MEA1 MED12L MED20 MEGF11 METRN METTL26 METTL27 MGARP MGST2 MICA MICB MKLN1 MKS1 MLLT3 MLXIPL MMP2 MOK MON1A MPG MPHOSPH6 MPHOSPH9 MPIG6B MPV17 MRGPRE MRPL11 MRPL28 MRPL33 MRPL40 MRPL49 MRPS10 MRPS18B MRPS23 MRPS34 MRS2 MS4A4A MS4A7 MSH5 MSI2 MSL2 MSLN MST1 MST1R MTAP MTMR4 MTRFR MTX3 MUC21 MUCL3 MUS81 MUSTN1 MYBBP1A MYBPC2 MYH14 MYH3 MYL11 MYLK MYMK MYO1F MYZAP NAA15 NAA80 NAALADL1 NAP1L4 NAPSA NBPF3 NCBP3 NCEH1 NCF1 NCK1 NCKIPSD NCOR2 NDUFA7 NDUFA9 NDUFAF3 NDUFAF6 NDUFC1 NDUFS5 NECTIN2 NEGR1 NEK4 NEK6 NELFE NFATC2IP NFKBIL1 NFYA NHLRC4 NICN1 NISCH NKX6-3 NLGN1 NME4 NME6 NME8 NOG NOL11 NOP16 NOTCH4 NOVA2 NPAS4 NPIPB12 NPIPB13 NPIPB8 NPRL3 NRIP1 NRIP2 NRM NRSN1 NSUN5 NT5C1A NT5DC2 NUAK2 NUCKS1 NUP133 NUP98 OARD1 OAZ2 OGFOD2 OGG1 OLA1 OSBPL5 OTOF OVOL1 OXCT2 OXTR P2RX1 P2RX5 P4HTM PACS1 PAGR1 PAK5 PARD3 PARP11 PARP14 PARP15 PARP3 PARP9 PC PCBP4 PCCB PCLO PCNX3 PCP4 PDIA2 PET100 PEX11G PEX26 PEX39 PEX6 PFKFB4 PFN2 PGA3 PGAP6 PGS1 PHLDA2 PIGQ PIK3C2B PINK1 PIRT PITPNC1 PITPNM1 PITPNM2 PKD1L2 PLA2R1 PLCB1 PLCB4 PLCG2 PLD2 PLEKHF2 PLXNB1 PM20D1 PNKP PNPLA6 POC1A POLA2 POLB POLD1 POLH POLR2G POLR2M POLR3K POM121 POM121C POR POU5F1 PPIF PPM1E PPM1M PPP1CA PPP1R18 PPP1R37 PPP2R2C PPP2R3A PPP2R5B PPP2R5C PPP4C PPT2 PRAM1 PRKAB1 PRKAR2A PRKCD PRKD1 PRMT1 PRODH PRPH2 PRR36 PRRT2 PRRT3 PRSS36 PRSS53 PRSS8 PSG1 PSMB6 PSMB7 PSMB8 PSMB9 PSMD12 PSMD14 PSORS1C1 PSORS1C2 PTGDR2 PTGER3 PTK7 PTPN14 PTPN23 PTPRT PVR PYCARD PYDC1 QKI QPRT QRICH1 QTRT2 R3HDM1 RAB11FIP3 RAB1A RAB1B RAB27B RAB29 RAB33B RAB35 RAB3GAP1 RAB3IL1 RAB40C RAB7B RAB8B RAD18 RAD21 RAD51AP1 RAD54B RAD54L2 RANBP1 RAP1GAP RARRES2 RARS1 RASGRF1 RASGRP2 RASSF1 RBBP4 RBBP5 RBKS RBL2 RBM5 RBM6 RCC1L RCE1 RCN3 RELA RELB REPIN1 REXO4 RFLNA RFT1 RGL2 RGS11 RHBDF1 RHBDL2 RHNO1 RHOT2 RILPL1 RILPL2 RIN1 RING1 RIOK1 RIPOR2 RNASEH2C RNF123 RNF40 RNF43 RNF5 RPAIN RPGRIP1L RPL13A RPL29 RPL3L RPL4 RPL7L1 RPS18 RPS27L RPS28 RPUSD1 RPUSD3 RREB1 RRP36 RRP9 RSPH9 RSPO1 RXRB S100P S100PBP SARDH SART1 SAXO4 SBNO1 SCAMP1 SCARB1 SCGB1D2 SCO1 SCOC SCPEP1 SCRN3 SDHAF2 SEC13 SEC22A SELENOK SEMA3F SEMA3G SEMA5B SEPHS2 SEPTIN1 SEPTIN4 SERTAD2 SETBP1 SETD1A SETD5 SEZ6L2 SF3B2 SFMBT1 SFRP1 SFTA2 SGF29 SH2D4A SH2D7 SHANK1 SHISA5 SHISA6 SHPK SIGLEC11 SIGLEC16 SIGLEC7 SIMC1 SIPA1 SIRAL1 SIRT4 SKIC2 SKIC8 SLC15A3 SLC16A6 SLC1A4 SLC22A7 SLC25A1 SLC25A20 SLC25A45 SLC26A6 SLC26A9 SLC29A2 SLC2A6 SLC35F6 SLC35G2 SLC38A3 SLC39A8 SLC41A1 SLC44A4 SLC45A3 SLC49A4 SLC4A10 SLC4A1AP SLC4A2 SLC5A2 SLC5A6 SLC60A1 SLC67A1 SLC9B1 SLC9B2 SLX1B SMAD3 SMARCC1 SMTNL2 SMYD2 SNAPC5 SNCB SNRNP25 SNRNP35 SNRNP48 SNX15 SNX17 SNX22 SNX32 SOX5 SP3 SPATA22 SPATA31H1 SPCS1 SPDYE5 SPINK8 SPNS2 SPNS3 SPRED2 SRF SRGAP3 SRRM4 SRSF1 SRSF9 SSR1 STAB1 STIMATE STT3A STX1A STX1B STX4 SULT1A3 SUPT4H1 SUPT7L SURF1 SURF2 SURF4 SURF6 SYNGAP1 SYNGR2 SYT3 SYT4 SYT7 SYVN1 TACR3 TADA2B TADA3 TAF8 TANC1 TANK TAOK2 TAP1 TAP2 TAPBP TATDN1 TAX1BP3 TBC1D10B TBC1D10C TBC1D14 TBC1D17 TBC1D2B TBL2 TBX6 TCF19 TCTN2 TDP2 TECPR2 TENT2 TEX29 TEX52 TFEB TGFB1I1 THOC3 THUMPD3 TIGAR TIGD3 TIMM44 TIMP2 TIPIN TIRAP TK1 TKT TLR9 TMA7 TMC6 TMC8 TMCC2 TMED2 TMEM132A TMEM132B TMEM138 TMEM151A TMEM151B TMEM163 TMEM176A TMEM176B TMEM191B TMEM204 TMEM216 TMEM219 TMEM220 TMEM235 TMEM238L TMEM258 TMEM81 TMPRSS5 TMUB1 TMX4 TNF TNFAIP2 TNNI2 TNRC6C TNXB TOMM40 TOP6BL TPM1 TRAF3 TRAPPC5 TRAPPC6A TREM2 TREML1 TREML4 TRERF1 TREX1 TRIB1 TRIM50 TRIM54 TRIM62 TRIM72 TRIM73 TRIM74 TRPM5 TRPS1 TRPV1 TRPV3 TSPAN17 TSPAN9 TSR3 TSSK3 TTC12 TTLL3 TUBA8 TUBB TULP3 TUSC2 TWF2 TXNDC5 TXNL1 TYW1B TYW2 UBA7 UBE2H UBR2 UBXN4 UCN UCN2 UFD1 UGP2 UNC5A UNC5CL UQCC2 UQCC5 URB2 USP19 USP25 USP3 USP4 USP48 UTP23 VARS1 VARS2 VAV2 VEZF1 VIRMA VKORC1 VMO1 VPS33A VPS37B VPS37D VPS51 VPS52 VRK3 VWA7 VWCE WASHC5 WDR20 WDR24 WDR46 WDR6 WDR90 WFIKKN1 WFS1 WHR1 WIPF1 WIPI1 WWC1 WWTR1 XAB2 XPO5 YARS1 YIF1A YPEL3 ZBTB16 ZBTB20 ZBTB22 ZBTB40 ZBTB8B ZCCHC24 ZCCHC8 ZDHHC21 ZDHHC23 ZDHHC24 ZDHHC8 ZFPL1 ZHX3 ZIC1 ZIC4 ZMIZ1 ZMYND15 ZNF112 ZNF121 ZNF224 ZNF233 ZNF234 ZNF296 ZNF346 ZNF362 ZNF414 ZNF473 ZNF48 ZNF557 ZNF558 ZNF572 ZNF589 ZNF609 ZNF646 ZNF688 ZNF764 ZNF768 ZNF839 ZNHIT2 ZP1 ZRANB3 ZW10 ZWILCH ZZEF1

Column: 41398_2025_3349_MOESM2_ESM.xlsx-ST3_pos_eqtl-based_mapped_genes-Unnamed_11; 41398_2025_3349_MOESM2_ESM.xlsx-ST3_pos_eqtl-based_mapped_genes-Unnamed_13
Genes (1642): A3GALT2 AACS AARD ABCA5 ABCB10 ABCB8 ABCB9 ABCC10 ABCF1 ABHD1 ABHD11 ABHD14A ABHD14A-ACY1 ABHD14B ABHD16A ABO ACMSD ACOT13 ACSBG1 ACTA1 ACTL9 ACTR2 ACTR3C ACTR6 ACTR8 ACY1 ADAMTS10 ADAMTS13 ADAMTSL2 ADCY5 ADPRM AFMID AFTPH AGAP3 AGBL5 AGER AGPAT1 AGTR1 AIF1 AIP AK2 AKAP1 AKAP3 AKIRIN1 AKTIP ALAS1 ALDH1A2 ALDH5A1 ALDOA ALPL AMIGO3 AMN AMT AMZ2 ANGPTL4 ANK1 ANKFY1 ANKK1 ANKRD13C ANKRD9 ANKS1B ANKUB1 ANLN ANTKMT AOAH AOC1 AP2A1 AP3B1 AP5B1 APAF1 APEH APH1B APOBEC2 APOC1 APOC2 APOC4 APOE APOM AQP9 ARHGDIG ARHGEF18 ARHGEF7 ARIH2 ARL10 ARL2 ARL6IP4 ARMH2 ARPC4 ARPC4-TTLL3 ARRB2 ARSB ARSG ASB10 ASCL2 ASIC3 ASPA ASPDH ASPHD1 ATAT1 ATF2 ATF6B ATG2A ATG9B ATP2A3 ATP5F1A ATP5MC3 ATP5MJ ATP6V0A2 ATP6V1A ATP6V1B2 ATP6V1G2 ATRAID ATRIP AXIN1 AZIN2 B3GALT4 BABAM2 BAD BAG6 BAK1 BANF1 BANK1 BAP1 BATF2 BAZ1B BAZ2B BBS1 BCAM BCAT1 BCKDK BCL11A BCL3 BCL7B BCL7C BCO1 BDH2 BEST1 BHMT BHMT2 BICDL1 BICRAL BIRC5 BLACAT1 BLOC1S3 BLOC1S4 BLTP3B BMP6 BMP8A BMP8B BOLA2 BOLA2B BPTF BRD2 BRD3OS BRI3BP BRK1 BRMS1 BRPF1 BRWD1 BSN BTNL2 BUD23 BYSL C11orf68 C11orf71 C11orf86 C11orf98 C16orf54 C17orf58 C19orf81 C1QTNF8 C1orf122 C2 C22orf39 C3orf62 C4A C4B C4orf50 C6orf132 C6orf15 C6orf47 C6orf62 CA12 CACFD1 CACNA1C CACNA1D CACNA2D1 CACNA2D4 CACNG1 CACNG4 CAD CAGE1 CALN1 CAMK1 CAMKK1 CAMKV CAMP CAMSAP3 CANT1 CAPN1 CAPN15 CARMIL1 CARS1 CASTOR2 CATSPER1 CATSPERH CAV3 CBLC CCDC12 CCDC121 CCDC14 CCDC182 CCDC188 CCDC191 CCDC51 CCDC60 CCDC68 CCDC7 CCDC71 CCDC78 CCDC85B CCDC86 CCDC87 CCDC92 CCDC92B CCHCR1 CCL25 CCND2 CCND3 CCNE2 CCNT2 CCS CCSAP CD209 CD248 CD2BP2 CD302 CD320 CD5 CD6 CDC25A CDC42BPB CDC42BPG CDC42EP2 CDC42EP4 CDC45 CDC5L CDCA5 CDCA8 CDH17 CDHR2 CDHR4 CDIPT CDK18 CDK2AP1 CDK5 CDKN1C CDKN2A CDKN2B CDSN CEACAM16 CEACAM19 CELSR3 CENPA CENPE CEP68 CER1 CERS4 CFAP119 CFAP184 CFB CFL1 CGNL1 CGREF1 CHDH CHN1 CHRNA1 CHRNA3 CHTF18 CIAO2A CIAO3 CIB2 CIBAR2 CIDEC CIMIP7 CINP CIRSR CISD2 CISH CIT CKM CLASRP CLDN25 CLDN3 CLDN4 CLDN5 CLDND2 CLEC11A CLEC4G CLEC4M CLGN CLIC1 CLIP2 CLMB CLPTM1 CLTB CLTCL1 CMIP CMYA5 CNIH2 CNPY3 CNTN2 COG1 COG2 COIL COL11A2 COL7A1 COMMD2 CORO1A COTL1 COX4I1 COX6A1 CP CPA3 CPB1 CPLX2 CPNE9 CPSF4L CPSF7 CRABP1 CRACR2A CRAMP1 CRB2 CREM CRIP3 CRISPLD2 CSGALNACT1 CSMD2 CSNK2B CSPG5 CST6 CTF1 CTNS CTSD CTSF CTSW CTXN1 CUEDC1 CUL7 CUL9 CUTA CXCR4 CYB561A3 CYB561D2 CYB5D2 CYP21A2 DAG1 DAGLA DALRD3 DAPK2 DARS1 DAXX DBH DBN1 DCAF1 DCDC2 DCP1A DCP1B DCTPP1 DDAH2 DDB1 DDOST DDR1 DDX39B DDX41 DDX55 DECR2 DENND1A DEPDC4 DGCR2 DGCR6 DGKE DHX30 DHX37 DIO3 DIS3L DLK2 DMGDH DMRTA1 DNAH1 DNAH10 DNAH17 DNAH9 DNAJA4 DNAJC30 DNAJC5G DNPH1 DOC2A DOK3 DPF2 DPP3 DPP4 DPY19L4 DPYSL5 DRAP1 DRD1 DRD2 DRD3 DSP DSTYK DTX3L DUSP7 DXO DYNC1H1 DYNLL2 DYRK4 DZIP1L ECE1 ECT2 EFEMP2 EGFL8 EGLN3 EHBP1L1 EHD1 EHMT2 EIF1AD EIF2B1 EIF2B4 EIF3H EIF4E1B EIF4G3 EIF4H EIF5 ELAVL1 ELAVL2 ELF2 ELK4 ELMO1 ELN EMC10 EMC6 EMC8 EMILIN1 EPC1 EPDR1 EPHB2 EPX ERCC2 ERG ESRP1 ESS2 ETS2 EVC EVI5L EXOC3L2 EXOC3L4 FADS1 FADS2 FADS3 FAF2 FAM162A FAM163B FAM20A FAM229A FAM234A FAM89B FAP FASTK FAU FBLL1 FBN3 FBRS FBXL16 FBXL19 FBXL22 FBXW12 FCER2 FEN1 FERRY3 FGF23 FGF6 FIBP FIMP1 FKBP2 FKBP4 FKBP6 FKBPL FLOT1 FLT3LG FNDC3B FNDC4 FNDC5 FOSL1 FOSL2 FOXG1 FOXM1 FOXP4 FREM1 FRMD8 FRS3 FSBP FTO FUS FZD8 FZD9 G2E3 GAL3ST3 GALNT2 GALNT8 GAN GAP43 GARIN5A GARIN6 GBX1 GCA GCG GCKR GCN1 GCOM1 GDPD3 GEM GEMIN7 GGT6 GHRL GHSR GIMAP1 GIMAP2 GIMAP4 GIMAP5 GIMAP6 GIMAP7 GIMAP8 GINS2 GINS4 GJA9 GLT8D1 GLYCTK GMNN GMPPB GNAI2 GNAT1 GNG13 GNL3 GNMT GNPTG GOLGA1 GOLGA7 GPANK1 GPAT4 GPC5 GPC6 GPHA2 GPLD1 GPN1 GPR141 GPR155 GPR62 GPRIN1 GPSM3 GPX1 GRAMD1C GRPEL1 GSC2 GSE1 GTF2H3 GTF2H4 GTF2I GTF2IRD1 GTF2IRD2 GTF2IRD2B GTF3C2 GTPBP2 GUCA1A GUCA1B GYG1 H2AC25 H2BC26 HACD2 HAGHL HASPIN HBA1 HBA2 HBM HBQ1 HBZ HCLS1 HELZ HERC1 HEYL HGF HIGD2A HIP1 HIRA HIRIP3 HLA-B HLA-C HLA-DMB HLA-DOA HLA-DOB HLA-DPA1 HLA-DPB1 HLA-DQA1 HLA-DQA2 HLA-DQB1 HLA-DQB2 HLA-DRA HLA-DRB1 HLA-DRB5 HLA-E HLTF HMG20A HMGA1 HMGB4 HNRNPM HOMER1 HOXD3 HPCA HPCAL4 HPS3 HRH2 HSD17B2 HSD3B7 HSP90AA1 HSPA13 HSPA1A HSPA1B HSPA1L HSPB8 HSPBAP1 HTR3A HTR3B HYAL1 HYAL2 HYAL3 IDH3A IER3 IFIH1 IFNA6 IFRD2 IFT172 IGDCC4 IGF2 IGSF23 IHO1 IKBIP IKBKB IL17RB IL17RC IL17RE IL20RB IL40 IMPDH2 INCENP ING1 INKA1 INO80E INSR INTS8 IP6K1 IP6K2 IP6K3 IQCC IRF8 IRX1 IRX3 IRX6 ITFG2 ITGAE ITGAL ITGAM ITGAX ITGB1 ITGB6 ITIH1 ITIH3 ITIH4 ITPR3 IZUMO2 JAGN1 JAKMIP1 JMJD8 JMY JOSD2 KALRN KANK3 KAT5 KAT8 KCNA5 KCNA6 KCNC3 KCNH2 KCNH7 KCNJ15 KCNJ6 KCNK2 KCNK3 KCNK7 KCNQ1 KCTD13 KDM2A KHK KIAA0232 KIAA0319 KIAA0513 KIAA1191 KIF1C KIF22 KIFC1 KIRREL3 KLC2 KLC3 KLC4 KLF14 KLHDC3 KLHDC8A KLHDC8B KLK11 KLK14 KLK6 KMT5A KPNA2 KRAS KRTCAP3 LACTB LAMB2 LAMP5 LAT2 LBHD2 LCK LCT LCTL LDLRAD2 LEMD1 LEMD2 LHFPL2 LHFPL4 LHX2 LIMK1 LINGO1 LIPC LMAN2 LMF1 LPL LRFN2 LRFN4 LRRC10B LRRC4B LRRC61 LRRC73 LRRC8E LRTM2 LSAMP LSM2 LSMEM2 LST1 LTA LTB LTBP3 LUC7L LY6G5B LY6G5C LY6G6C LY6G6D LY6G6F LY75 LY75-CD302 LY86 LYPD5 MACF1 MAD2L1BP MAF MAJIN MAML3 MAN2B2 MANBA MANF MAP2K1 MAP2K4 MAP2K7 MAP3K11 MAP3K19 MAP4 MAPK3 MAPRE3 MARCHF2 MARCHF7 MARK4 MATCAP2 MAZ MBD3L1 MCCD1 MCEMP1 MCM6 MCOLN1 MCRIP2 MDFI MDH1 MDH2 MEA1 MED12L MED20 MED22 MEGF11 METRN METTL26 METTL27 MGARP MGAT5 MGST2 MICA MICB MKLN1 MKS1 MLLT3 MLN MLXIPL MMP2 MOK MON1A MPG MPHOSPH6 MPHOSPH9 MPIG6B MPV17 MRFAP1 MRFAP1L1 MRGPRE MRGPRG MRPL11 MRPL2 MRPL28 MRPL33 MRPL40 MRPL49 MRPS10 MRPS18A MRPS18B MRPS23 MRPS34 MRS2 MS4A10 MS4A15 MS4A4A MS4A7 MSH5 MSI2 MSL2 MSLN MST1 MST1R MTAP MTMR14 MTMR4 MTNAP1 MTRFR MTSS1 MTX3 MUC16 MUC21 MUC22 MUCL3 MUS81 MUSTN1 MVP MYBBP1A MYBPC2 MYCBP MYH14 MYH3 MYL11 MYLK MYMK MYO1F MYRF MYZAP NAA15 NAA80 NAALADL1 NAP1L4 NAPSA NBPF3 NCAM1 NCBP3 NCEH1 NCF1 NCK1 NCKIPSD NCOR2 NCR2 NCR3 NDUFA7 NDUFA9 NDUFAF3 NDUFAF6 NDUFB9 NDUFC1 NDUFS5 NECTIN2 NEGR1 NEK4 NEK6 NELFE NEU1 NFATC2IP NFIB NFKB1 NFKBIL1 NFYA NHLRC4 NHSL3 NICN1 NISCH NKPD1 NKX6-3 NLGN1 NME4 NME6 NME8 NOCT NOG NOL11 NOP16 NOS3 NOTCH4 NOVA2 NPAS3 NPAS4 NPIPB11 NPIPB12 NPIPB13 NPIPB8 NPRL2 NPRL3 NR1H2 NR1H4 NRBP1 NRIP1 NRIP2 NRM NRP1 NRSN1 NSMCE2 NSUN5 NT5C1A NT5DC2 NUAK2 NUCKS1 NUP133 NUP98 OARD1 OAZ2 OBP2B OGFOD2 OGG1 OLA1 OR2Z1 OR4D1 ORAI3 OSBPL5 OST4 OTOF OVOL1 OXCT2 OXTR P2RX1 P2RX5 P4HTM PABPC4 PACRG PACS1 PAGR1 PAK5 PANK3 PARD3 PARP11 PARP14 PARP15 PARP3 PARP9 PBRM1 PBX2 PC PCBP4 PCCB PCLO PCNX3 PCP2 PCP4 PDIA2 PDIA5 PELI3 PET100 PEX11G PEX26 PEX39 PEX6 PFDN6 PFKFB4 PFN2 PGA3 PGA4 PGA5 PGAP6 PGC PGS1 PHC2 PHF1 PHF7 PHKG2 PHLDA2 PIGQ PIK3C2B PINK1 PIRT PITPNC1 PITPNM1 PITPNM2 PKD1L2 PLA2R1 PLB1 PLCB1 PLCB4 PLCG2 PLD2 PLEKHF2 PLXNA4 PLXNB1 PM20D1 PNKP PNPLA6 POC1A PODXL POLA2 POLB POLD1 POLH POLR1C POLR2G POLR2M POLR3K POM121 POM121C POR POU3F1 POU5F1 PPIE PPIF PPM1E PPM1G PPM1M PPP1CA PPP1R13L PPP1R18 PPP1R37 PPP2R2C PPP2R3A PPP2R5B PPP2R5C PPP2R5D PPP4C PPT2 PRAM1 PREB PRICKLE4 PRKAB1 PRKAR1A PRKAR2A PRKCD PRKD1 PRMT1 PRODH PRPF19 PRPH2 PRR14 PRR30 PRR35 PRR36 PRRC2A PRRT1 PRRT2 PRRT3 PRSS36 PRSS53 PRSS8 PSD3 PSG1 PSMB6 PSMB7 PSMB8 PSMB9 PSMD12 PSMD14 PSORS1C1 PSORS1C2 PTCRA PTGDR2 PTGER3 PTK7 PTPN14 PTPN23 PTPRT PVR PYCARD PYDC1 QKI QPRT QRICH1 QTRT2 R3HDM1 RAB11B RAB11FIP3 RAB1A RAB1B RAB27B RAB29 RAB33B RAB35 RAB3GAP1 RAB3IL1 RAB40C RAB4A RAB7B RAB8B RAD18 RAD21 RAD51AP1 RAD54B RAD54L2 RANBP1 RAP1GAP RARRES2 RARS1 RASGRF1 RASGRP2 RASSF1 RBBP4 RBBP5 RBKS RBL2 RBM14 RBM14-RBM4 RBM4 RBM4B RBM5 RBM6 RBMS1 RCC1L RCE1 RCN3 RCOR1 RELA RELB REPIN1 RETN REXO4 RFC2 RFLNA RFT1 RGL2 RGS11 RHBDF1 RHBDL1 RHBDL2 RHNO1 RHOA RHOT2 RILPL1 RILPL2 RIN1 RING1 RIOK1 RIPOR2 RNASEH2C RNF123 RNF13 RNF139 RNF19B RNF40 RNF43 RNF44 RNF5 RPAIN RPGRIP1L RPL13A RPL29 RPL3L RPL4 RPL7A RPL7L1 RPS18 RPS27L RPS28 RPUSD1 RPUSD3 RRAGC RREB1 RRP36 RRP9 RSPH9 RSPO1 RXRB S100P S100PBP SAC3D1 SAMSN1 SAPCD1 SARDH SART1 SAXO4 SAXO5 SBNO1 SCAMP1 SCARB1 SCGB1D2 SCO1 SCOC SCPEP1 SCRN3 SCYL1 SCYL2 SDHAF2 SDK2 SDR42E1 SEC13 SEC22A SELENOK SEMA3F SEMA3G SEMA5B SEPHS2 SEPTIN1 SEPTIN4 SERTAD2 SETBP1 SETD1A SETD5 SETD7 SEZ6L2 SF3B2 SFMBT1 SFRP1 SFRP4 SFTA2 SFXN1 SGF29 SH2D4A SH2D7 SHANK1 SHISA5 SHISA6 SHPK SIGLEC11 SIGLEC16 SIGLEC7 SIMC1 SIPA1 SIRAL1 SIRT4 SKIC2 SKIC8 SLC14A2 SLC15A3 SLC16A6 SLC17A8 SLC1A4 SLC22A7 SLC24A2 SLC25A1 SLC25A20 SLC25A45 SLC26A6 SLC26A9 SLC29A2 SLC2A6 SLC30A3 SLC30A8 SLC35F6 SLC35G2 SLC38A3 SLC39A11 SLC39A8 SLC41A1 SLC44A4 SLC45A3 SLC49A4 SLC4A10 SLC4A1AP SLC4A2 SLC5A2 SLC5A6 SLC60A1 SLC67A1 SLC9B1 SLC9B2 SLIT3 SLX1A SLX1B SMAD3 SMAD6 SMARCC1 SMTNL2 SMYD2 SNAPC2 SNAPC5 SNCB SNRNP25 SNRNP35 SNRNP48 SNX15 SNX17 SNX22 SNX32 SOCS3 SOX5 SOX8 SP3 SP9 SPATA16 SPATA22 SPATA31H1 SPCS1 SPDYC SPDYE5 SPIB SPINK8 SPN SPNS2 SPNS3 SPRED2 SPTBN2 SQLE SRCAP SRF SRGAP3 SRRM4 SRSF1 SRSF9 SSR1 SSTR2 SSUH2 ST3GAL4 STAB1 STAG1 STIMATE STIMATE-MUSTN1 STKLD1 STT3A STUB1 STX1A STX1B STX4 STXBP2 SULT1A3 SULT1A4 SUPT4H1 SUPT7L SURF1 SURF2 SURF4 SURF6 SYNC SYNGAP1 SYNGR2 SYT12 SYT3 SYT4 SYT7 SYVN1 TACR3 TADA2B TADA3 TAF5L TAF8 TANC1 TANK TAOK2 TAP1 TAP2 TAPBP TATDN1 TAX1BP3 TBC1D10B TBC1D10C TBC1D14 TBC1D17 TBC1D2B TBCC TBL2 TBR1 TBX6 TCF19 TCF23 TCF4 TCTA TCTN2 TDP2 TEAD4 TECPR2 TENM2 TENT2 TEX29 TEX52 TFEB TGFB1I1 TGFBR3L THOC3 THUMPD3 TIGAR TIGD3 TIGIT TIMM44 TIMP2 TIPIN TIRAP TJAP1 TK1 TKFC TKT TLCD3B TLR9 TM4SF1 TM4SF18 TM4SF4 TM7SF2 TMA7 TMC6 TMC8 TMCC2 TMED2 TMEM109 TMEM132A TMEM132B TMEM138 TMEM151A TMEM151B TMEM163 TMEM176A TMEM176B TMEM191B TMEM204 TMEM214 TMEM216 TMEM219 TMEM220 TMEM233 TMEM235 TMEM238L TMEM258 TMEM270 TMEM54 TMEM81 TMEM89 TMPRSS5 TMUB1 TMX4 TNF TNFAIP2 TNFSF10 TNNC1 TNNI2 TNRC6C TNXB TOMM40 TOMM6 TOP6BL TP53INP1 TPM1 TRAF3 TRAIP TRAPPC5 TRAPPC6A TREM1 TREM2 TREML1 TREML2 TREML4 TRERF1 TREX1 TRIB1 TRIM25 TRIM50 TRIM54 TRIM62 TRIM72 TRIM73 TRIM74 TRPM5 TRPS1 TRPV1 TRPV3 TSBP1 TSLIG1 TSPAN17 TSPAN9 TSPO2 TSR3 TSSK2 TSSK3 TTBK1 TTC12 TTLL3 TUBA8 TUBB TULP3 TUSC2 TWF2 TXNDC5 TXNL1 TYW1B TYW2 UBA7 UBC UBE2D3 UBE2G1 UBE2H UBR2 UBXN4 UCN UCN2 UFD1 UGP2 UNC5A UNC5CL UQCC2 UQCC5 UQCRC1 URB2 USP18 USP19 USP25 USP28 USP3 USP4 USP48 USP49 UTP11 UTP23 VARS1 VARS2 VAV2 VCF1 VEGFA VEZF1 VIRMA VKORC1 VMO1 VPS33A VPS37B VPS37C VPS37D VPS51 VPS52 VRK3 VWA7 VWCE WASHC5 WDR20 WDR24 WDR46 WDR6 WDR82 WDR90 WFIKKN1 WFS1 WHR1 WIPF1 WIPI1 WWC1 WWOX WWTR1 XAB2 XPO5 YARS1 YIF1A YIPF3 YPEL3 ZBTB12 ZBTB16 ZBTB20 ZBTB22 ZBTB40 ZBTB8A ZBTB8B ZBTB9 ZCCHC24 ZCCHC8 ZDHHC21 ZDHHC23 ZDHHC24 ZDHHC8 ZFPL1 ZG16 ZHX3 ZIC1 ZIC4 ZMIZ1 ZMYND10 ZMYND15 ZNF112 ZNF121 ZNF195 ZNF224 ZNF233 ZNF234 ZNF296 ZNF318 ZNF346 ZNF358 ZNF362 ZNF414 ZNF473 ZNF48 ZNF512 ZNF513 ZNF557 ZNF558 ZNF572 ZNF589 ZNF609 ZNF629 ZNF646 ZNF664 ZNF668 ZNF688 ZNF689 ZNF747 ZNF764 ZNF768 ZNF771 ZNF775 ZNF785 ZNF80 ZNF839 ZNHIT2 ZNRD2 ZP1 ZRANB2 ZRANB3 ZSCAN20 ZW10 ZWILCH ZZEF1
